Paper: PMC7752095
Source: Rummagene, which extracts columns of genes from supplementary tables. Genes are given as human symbols even where the study used another organism, and not in the table's order.

Column: pbio.3000948.s008.xlsx-Fig6D-Unnamed_0
Caption: ns. Scale bars, 100 μm; insets, 20 μm. For numerical raw data, please see **S1 Data**  Numerical raw data.All numerical raw data are combined in a single Excel file, “S1_Data.” This file consists of several spreadsheets. Each spreadsheet contains the raw data of 1 subfigure.(XLSX)  Click here for additional data file
Genes (10): CCL20, CCL8, CXCL1, CXCL2, CXCL5, IL1RN, IL6, OSM, PGLYRP1, SPP1

Column: pbio.3000948.s008.xlsx-Fig6I-Unnamed_0
Genes (13): CCL2, CSF2, IFNB1, IFNG, IL10, IL17A, IL1A, IL1B, IL23A, IL27, IL6, SPP1, TNF

Column: pbio.3000948.s015.xlsx-OPN_CLUSTERS-Unnamed_1
Caption: that could represent a potential significant OPN-signature driving epithelial cell proliferation (Fig 6J and **S8 Data**)  Identification of OPN-related signature.RNA sequencing data for OPN-target genes analysis related to Fig 6J specifically deregulated in DKO 1-month castrated mice. DKO, double knock-out; OPN, osteopontin.(XLSX)  Click here for additional data file
Genes (22): ALDH6A1, CD44, CRIM1, FADS1, FH, GEMIN2, GMPS, IGF2R, IGFBP3, MAFB, NQO1, NRIP1, PNN, PRSS2, RFC2, RFC5, S100A3, TNFRSF11B, TNNT1, TXNIP, UPP1, ZEB1

Column: pbio.3000948.s015.xlsx-OPN_TARGETS-Symbol
Genes (70): ACYP1, ALDH6A1, AP1S1, B4GALT5, BAX, CASP8AP2, CCPG1, CD44, CHST6, CITED2, CRIM1, CRYZ, CYP3A5, DDR1, DLG5, EXOSC9, FADS1, FH, FHL1, FLNB, GALNT3, GEMIN2, GMPS, GPRC5A, HAS2, HERPUD1, HNRNPA3, IFRD1, IGF2R, IGFBP3, INSIG1, ITGA6, KRT19, LAD1, MAFB, MAP2K1, MCAM, METTL5, MYO1B, NDUFC1, NEU1, NMU, NNT, NQO1, NRIP1, NTHL1, PCDHGA1, PDP1, PMP22, PNN, PRSS2, RFC2, RFC3, RFC5, RHOBTB3, ROBO1, S100A3, SCD, SPC25, SREBF2, TGFA, TNFRSF11B, TNNT1, TPD52, TPM1, TRIB2, TXNIP, UPP1, VEGFA, ZEB1
